Paper: PMC3386155
Gene lists read by software from the paper's tables and supplementary files (Rummagene). Names were converted to human gene symbols, whatever the organism studied; row order is not kept.

Column: pcbi.1002531.s001.xls-EBV-Intermediate_human_protein
Caption: Full list of interactions and gene-disease associations in viral disease networks, including the sources of data. (Sheet 1) EBV disease network, (Sheet 2) HPV16 disease network. VH-PPI: virus-host protein-protein interaction, PPI: host protein-protein interaction, PDI: host protein-DNA interaction, MCI: metabolic enzyme-coupled interactions calculated using KEGG, or BIGG databases, or flux coupling analysis.(XLS)  Click here for additional data file
Genes (179): RARA SEC13 TSC22D4 HNRNPK KPNA3 RBPJ RPL10 RINT1 IMMT RPL22 SERBP1 RBPMS LNX1 RFX6 SH3GLB1 CCT5 DKK3 GRN BIK TRA2B NR4A1 TFCP2 TBP RPS3A XRCC5 RBMX SMN1 ARHGEF10L TFG C1orf50 DVL2 NEFL DARS1 UBQLN1 DHX9 SMARCB1 HBB SRPK2 RB1 GSTA4 RPL8 TP53 EPRS1 MDFI RPL17 BANP SFPQ PCCA RUVBL1 HAX1 IARS1 UBC DDX5 ELF2 RCN2 EP300 HNRNPA1 PSMD2 SNX4 HOMER3 VIM DDX17 MTUS2 TRAF2 KHDRBS2 PTBP1 RABAC1 LDHB SRSF1 P4HA1 SP100 EFEMP1 LZTS2 NIPSNAP1 BEND7 HSPB1 CLK1 COPB1 MID2 MAPK7 HLA-B UPRT RPL7 PKM P4HA2 SYNCRIP NCKIPSD PCCB TSG101 TUBA1A SNRPA ENOX2 PSMC2 MCM6 CCDC14 GAPDH KHDRBS1 HNRNPA0 MAGED1 ACTN4 GPRASP2 CCNDBP1 AP2B1 C1orf94 RXRA PSMB6 PRMT1 SRI PSMA3 PSME3 TIMM50 EGFL7 HSPA5 RPA1 UBE2I CREB3 SNRPD2 HSPA8 TXNDC11 PNMA1 FHL3 NTN4 JAKMIP2 CEP76 MYB RPL7A RPS2 GOLGA2 ZBED1 NDC80 HNRNPR DYNLL1 AHR ILF3 SCYL1 HNRNPM SNRNP200 AGR2 MAGEA1 SERTAD1 CSNK2A1 FATE1 CLTC ACTN1 RPL23 RPL31 NFKB1 TLE5 NME1 SET RPS6 LDAF1 RPL12 TNNT3 DEUP1 NAP1L1 TRIM27 PDE6G PEX5 CSE1L SF3B2 OGT RUVBL2 NEDD4 SPAG5 NONO PLSCR1 CAD SRC SARAF SPI1 CCDC33 EFEMP2 TAX1BP1 RAB3IP OPTN SLC25A6 UBXN11 BAG6

Column: pcbi.1002531.s001.xls-EBV-Human_protein
Genes (1680): PAICS TRIM28 TNFRSF14 ALPP GRHPR PSPC1 CRIPTO CDC42 SDR42E1 UBE2I NTN4 SERPINB5 PDE6C NUP93 ADCY1 ZNF165 ZNF100 PDE9A ADCY5 GUCY1A2 IKZF1 BLNK DDX20 GSE1 PDE2A CBFA2T2 RPS6 KRT15 CCDC74A HOMER2 MCM6 NME1 SH3GL3 CNMD FHL3 EIF5B TBP RIBC2 TFG POLR3K TEKT4 PCNA UNC119 PDE6H RPS3A DDX56 DNAJB11 PIDD1 UCK2 DCTD DUT SIRT3 KCTD17 RPS2 ENO3 DDX50 SFXN3 RPL4 UBQLN1 IMP3 CRX POM121 CCND1 VPS72 GTF2B POLB SAP130 POLR1D HSPA8 IPO11 WDR62 HOXB9 TLCD1 TM4SF19 TNPO1 NONO PDE6G SPG7 LDAF1 GARIN5B ZNF580 RCN2 TERF2IP RAB4A DDX55 PCED1A SPATA2 TNFRSF10C TRIM32 FUS PBX3 HLA-A IFIT3 CD82 SNCAIP NECAP2 CTBP1 HSFY1 CCNK IRF4 TRHR G6PC1 ETFDH ENTR1 NDUFS5 SMAD4 TNNT1 MTHFS UBC NR4A1 SYN1 SRRT PCCA SRM CERS4 TSPAN6 P4HA2 TFPT VTA1 TRIM27 CRMP1 KIT BANP S100A2 CCDC42 PARS2 MIEF1 CEP126 BNIP3L CSGALNACT2 SNX4 BRD7 IQGAP2 DKK3 UBLCP1 RPL7 ENOX1 POLE2 PIN1 SAP18 MRPL40 OFD1 OTX1 RPL21 PYCR1 NPR1 ASCC2 DMTN PCCB NOC4L CCDC47 EEF1G TYR NT5C2 LRAT CMPK1 MAPK7 RARA BAG6 PLEKHF2 MAGEA1 BAG2 GOT2 TM6SF1 FAM177A1 GRAP2 ATP5PO ZMYND11 LENG1 LAMA4 FOXS1 LAPTM4A RPS13 ZAP70 EGFR CAPZA1 SRI TENT4A LMO3 AHCY LHFPL5 PDE1B PARP4 POLR2B HNRNPAB PLPP6 SLC25A3 DDX46 NINL USO1 PHLDA1 ENTPD7 REV3L HES1 SEC13 ALDH2 TP53BP1 SAR1B CDKN2A MYBBP1A KAT5 ADAP1 EPRS1 CNNM3 KIR2DL3 CD99 SRSF1 PHYHIP CRY1 BIK RSL1D1 ARL6IP1 COXFA4L2 DKK1 TBC1D23 SF3B2 ISG20 UBQLN4 TADA3 PLK1 NFKB1 ELP1 PAPOLA STX5 TUBB FUBP1 NOA1 SNX15 VSIR MAFG NT5C1A ZFAND6 P4HA1 KIFBP NAP1L1 DHX40 USP21 HNRNPC LDLRAP1 ACADSB FANCM MIPOL1 MPHOSPH6 HOXA9 ARL6IP4 CUTC LINGO1 RARB PSME1 NRBP1 RPS6KA6 CDC42EP1 UQCRB RENBP OXSR1 NDC80 ALDH1A1 NUCLEOLIN PHF1 CTSB GSTM4 EIF4E NCKIPSD PEX14 TXNDC9 MALL PDE4DIP GAPDH SERTAD1 AQP1 NDUFAF1 EIF3J ALDH4A1 SUMO2 AP2M1 FABP4 MEAK7 SLC7A10 ACTG2 DDX19A ADCY10 CEP72 NR1H2 ZBTB25 FLNC CHCHD3 DCK SEC16B HNRNPA2B1 TUBGCP4 LAMB2 RBCK1 RBPJ PAX6 RBL1 CHGB AKAP17A YJU2 TNK2 RAB3IL1 ARHGEF39 COQ8A SH3YL1 POLQ HSP90AA1 ENTPD4 RACK1 TP53 ENKD1 BCCIP YAE1 GGT7 KCTD15 STX7 B2M PIGS POLR2I ACTA2 SFN DDX23 TUBB3 FLACC1 DYDC1 HJURP APEX2 ZBTB24 MAD2L1 USP7 CLPX TAC1 LTA AK5 SETDB1 DHX15 MYADM MOB3B RPS18 EFEMP2 KLK3 STX11 ZNF559 XPNPEP1 MYOZ1 INTS11 PGAP3 RIPK2 SRPRA CHIC2 TLE5 C3orf52 PDE4C RRM1 SLC9A1 DVL2 CTH MPST B3GNT9 IKZF3 RPL18 CAV1 AASDHPPT ADAMTSL4 DZIP3 CCDC85B TAX1BP1 SIRT7 CLEC1A CR2 FASTKD5 MUL1 KLHL42 TSPAN15 SMCP CCDC50 TOLLIP LRCH4 KCNN4 GCN1 C1orf35 NOMO1 L3MBTL4 HSPBP1 LUM MLLT3 DPY30 HMOX2 HGS NUCB2 TUBA1A CHN2 ALDH1B1 ITGAM TRAF3 CPT1B TRIP13 ASCC3 TCHP CDS2 ADCY6 RBM4B HNRNPL TK1 ACAA1 RPS4Y1 EFEMP1 FATE1 NCK2 ACADS EIF3F CCT3 THAP1 AIP DTNB TP53RK OLFM2 DGKD PDE8A POLR3D CSNK2A1 GLRX3 ZBTB43 SLIT3 MAD2L2 QKI MYC TRPV6 NRIP1 GBP2 ACOX1 SDCBP2 GUCY1B1 CIRBP PPA2 ZBED1 SNX10 ELF2 PAPOLB APAF1 HNRNPA1 SOD2 ATOSB DHX9 ADCY2 RHEB PITPNC1 SARAF DUSP1 TGFA MAN2A2 POLL RBM11 RTL8A ATF3 TSNARE1 BEND7 DPPA4 LZTS2 NFKBIA MRPL53 SCD SLC35D4 SNRPN EDN1 AGR2 PYCR2 ERCC3 POLR3G OGT OTULIN PHC1 OGA DLST FAM168B NUCB1 BEGAIN ADCY8 USP2 GABARAP BAHD1 WBP11 PGAM4 GRN TRAF6 FAM131C CMPK2 RPS9 DDX5 CNTFR ATP13A2 FADS1 TPT1 CHEK1 ZNF451 IGFBP5 DAZAP2 STRN4 RPL22 MAD1L1 ZHX1 NUDT3 HEYL TARS2 NUP62CL TFF1 TSC22D4 IARS1 PAFAH1B3 PSMA1 PPP1R16A RHOXF2 CASKIN2 KIF22 ARL15 GOPC GPN1 FBF1 ACTN1 ARHGAP9 DHX8 DDX54 ZNF679 GOT1 RCN1 APOA2 POLD2 PRNP PTBP1 SESN1 POLR3H ENTPD2 APPBP2 SERPINB9 APOH NUDT16L1 RALYL HSPA5 IMMT ENTPD8 SLC39A1 AP5Z1 PELP1 PDLIM1 BRD2 EMD SNAPIN KPNA6 POLR1A PDGFRA RPA2 CDS1 NIPSNAP1 PGK1 UBE2J1 ALDH1A2 TSPAN7 C8orf48 HNRNPA0 DARS1 RPL31 CPT1A DDX51 RAB8A APLN PSENEN SELENOT POLD1 CPT1C TFEC PCK2 PSMF1 AK1 CCHCR1 RWDD2A PNMA6A DDB2 TMEM62 ALPL ATRX DBF4B NUDT12 NCF1 BAX HINFP CSNK2A2 ZNF655 PKN1 STRBP LTBP4 CYTL1 PDE5A SLC27A6 TDRD9 EMC2 H1-3 GPRASP2 ENTPD5 KDM1A MACIR DUSP23 PHC2 ITPA TMEM204 PKM LRPPRC PARP11 RBM23 DNAJC5B NEU4 GAPDHS OPTN ZMYND19 POLA1 LRIF1 CRCT1 CCDC116 TMEM217 POLR2L DPCD NRG4 GEM JAKMIP2 RRM2 EIF4E2 CDKN2C CRADD ABLIM1 ITPK1 EP300 SUCLG2 CYP11B2 GNPDA2 PKLR CSE1L BLM BCL2 RBM48 NMNAT2 ZNF205 RAB33A POLK ENPP3 DCAF8 BCAT1 GORASP2 MCOLN1 MATR3 MTF2 TMEM143 RPL8 AGK EEF1A1 SUMO1 NUDCD3 PLAU EIF3B PTK2 MED15 THAP7 TRIOBP EGR1 CYBC1 GUCY2F EBI3 PDE7B PPIF AQP5 SATB1 CREB3 ADIPOQ TOMM20 CATSPER1 RPS16 DYNLL1 NUDT2 SVOP ZMYND10 RPS17 POLR2F ORC1 TCAF1 NR1H3 TXNDC11 PSMC1 FXR2 MMRN2 SPMIP9 SND1 MTUS2 NDUFB9 RAB2A SLC25A10 LRRN4 PRPF8 RINT1 POLR2C CLTC ACAD9 LRSAM1 TMEM51 STMN4 SAFB RB1 PDLIM7 TAP1 FAM50B ARL3 TRAF3IP3 SNAI1 USP14 PHYHD1 PSMD3 BRD1 CPNE3 P4HB SP100 SDHAF2 SF1 RAD51 TMEM230 FXYD3 CRTAC1 XRCC5 NAT8 C10orf62 FBXL18 DYNLL2 SF3B4 AFF4 ALDH3A2 PDE4A CNPY3 BAALC GRPEL1 SULT1E1 GPRIN2 NMNAT3 POLG STX1A UTP11 ZNF266 HVCN1 DDX41 SERPINA1 LENG8 LNX1 ACYP1 ALDH3B1 PTBP2 MSI1 BIRC5 CPSF7 FCHSD1 STX8 ADCY7 TSG101 NECAB2 HBA1 GMCL1 PDE6D POLE ARMCX3 GOT1L1 ALDH3B2 CCL18 GGT6 CDIP1 ILF3 GUK1 S100A4 CDCA3 SNUPN APOA1 SFTPC PSMB10 HNRNPM HNRNPCL1 ATP6V1G1 REEP6 DHX30 RBM42 PI3 MYDGF TROAP SCYL1 ENPP2 CLK1 CDKN1B FCER2 NUDT5 HABP4 RER1 RPL7A RAMAC UTP25 SCNM1 FANCG PPFIBP2 ECSIT POLR2E GLUD1 FTH1 SH3GLB2 DDX17 CCT5 INO80 DOLK MDM2 RGS2 BCL2L1 GTF2E1 ZYX EZH1 ZNF646 MAP7 MLF2 YLPM1 RBM7 BTBD2 SYF2 DLGAP4 RAD54B SNRPA RPL13 PNMA1 ST6GAL2 CASP1 ITGB2 HOXB6 TRIM23 GPSM1 WRN MCM5 ZNF250 DNMT1 ASL FZD9 FADS2 RFC3 RUVBL2 E2F1 FAM124B SNRPB2 GHITM VIM SMN1 OAZ2 LDOC1 SERPINE1 CLUL1 NAALADL2 SF3B1 SRC TIMM50 USHBP1 MRPL58 ZNF638 GADD45A G6PC3 HSPD1 TRA2B RIC8A CEP55 ITM2C MAPRE1 PRSS23 DDX1 CXCL10 SNRPB MDFI GDF9 SNAI2 STX6 ACSL5 PDE1C IGSF21 POLRMT BRD8 TTR APC TOE1 ARHGEF10L DDX24 ITCH DDX11 ABCD4 PNPT1 CD46 ST3GAL3 TRAF3IP2 DPPA2 ADCY4 PDE4D AKAP8L TSPAN5 SNIP1 TES TRIM22 ZNF101 RASD1 ING5 ERCC2 NECTIN2 P4HA3 C10orf88 PFDN1 POGZ HMG20B RBP1 S100A8 FXYD6 PTH FANCC RUVBL1 SLC33A2 ERG28 TP73 TRAF2 PSMB6 CCDC90B GYS1 CHMP4B FBXW5 PGAM2 PSMD5 ANXA11 OTC TCEANC SMARCA5 ADCY3 NIF3L1 MCRS1 SDS TEX11 SUMO3 SLC22A17 RFX1 SMPD3 CPE MAD2L1BP KHDRBS2 FGR GOLGA2 GTF2H4 SLC25A41 CHMP2B HELB DDX4 PDGFB DLK2 PLAAT3 PSMC2 EWSR1 KRTAP4-12 ERH BIRC3 BHLHE40 SH3GLB1 EMC6 ORC2 ZBTB16 SRD5A1 CCDC120 MNMIP1 GJA1 FKBP2 BNIP2 TRIM37 PDGFRB APH1A SNRPD2 PSMD11 COMT CIART GGTLC1 ENTPD1 BLOC1S6 CD74 SOX30 SYK SNRNP200 USP5 EGFL7 MCM10 CCDC185 AMOTL2 TRIM29 AP1M1 MYOZ2 PTTG1 WASHC3 PPOX NADK CLDN12 METTL17 RCBTB1 KANSL1 RGS14 ZNF439 NFIL3 RBPMS C4orf17 GUCY2C HNRNPR SSBP1 PTMA EIF4A2 RXRB DRAM1 HBB RECQL4 NPDC1 NUDT1 DDX47 EDEM2 NT5C3A SERPINI2 HSPA13 ATP5F1B GUCY2D ANXA3 ERLIN1 RPIA NUP54 SELENBP1 MKRN3 GMPS ZNRD2 MOV10L1 RASSF5 SLC25A6 ISG15 HNRNPU WDR33 ENPP1 SHROOM3 UBR5 CMAS WIPI2 TRIM31 ZNF417 ZNF334 ANXA9 ZNF24 POLR3GL GLYAT CYSLTR1 HOXA1 STK25 KIFC3 ZNF440 PLSCR1 DHRS1 YWHAE ENO2 SETX DNA2 ACAD8 GPRASP1 ACAD11 U2AF2 DUSP12 POLR1C TNNT3 DUSP6 ZCCHC10 HHEX DEUP1 DDX52 PRMT8 SPIB MED31 GPR135 TRAF4 SFPQ CBX2 AK7 TP53INP1 EP400 SNRPF FBH1 FAM120B DISP3 KRT36 DUSP11 MLYCD ALDH5A1 DEPP1 PAPOLG CCDC148 RAD50 SRPK2 SFI1 STK38 BMP7 MX2 PDLIM4 PSME3 BAG3 CSTPP1 COASY RASD2 MRRF LRRC41 TNXB CFAP263 POLR3A UBXN11 RPA1 PAFAH1B2 IL16 NDUFA6 SLC67A1 CCDC106 KLHL12 EPHX1 BDNF FBP1 MID2 SERBP1 CDKN1A NME7 IL1B COIL SUPT5H PEX5 DNAJB9 TGIF1 RNF183 SMARCA2 ALDH6A1 LDHB CDK4 TCEA2 UBN1 ATN1 NT5M NME3 RNPS1 ALDH1A3 ITPKB HAP1 HAX1 SIX1 SCN3B NT5C KIF15 ACYP2 CX3CL1 PLSCR3 CTPS2 GGT5 CSTF2 RFX2 CCL7 CSNK1E NUDT18 CYP1A1 SLC35A5 COPB1 TFCP2 RRM2B APPL1 ARK2N NME6 SYNPR CATSPERT TAC3 RIMBP3 NOL4 ARR3 ANTKMT POLR2G WDR77 TMEM187 CALCOCO2 ALDH9A1 GSTA4 RPL17 PLTP NIP7 CXCL8 CLDN1 GABRD DRC9 RFX6 ELOA SLC35A2 ARL4D CCER1 POLR2J HLA-B SMARCB1 LSM4 PDE10A CEP57L1 ASMT FZD7 ZNF581 MRPL44 HOOK2 ESRRG ENO1 BGLAP KAT7 MSRB1 ZNF670 PUF60 TUBA1B NT5C1B ELOA2 HOMER3 ZNF707 APOD UPRT DACH1 NUDT8 MTREX BRF1 FGFR3 EYA2 POLI DDX6 RABL6 SALL2 NIPSNAP2 PPIC ZNF594 FES FMO3 SPI1 PYCR3 SORBS3 PIAS2 ATP1B1 SPAG5 NSFL1C CDC23 RARG HSPB1 DTYMK ACTN2 AKTIP PDE3A EXD3 RNF31 ARIH2 PRPF3 LAMTOR5 NME4 CTPS1 NDRG1 SLC30A2 VWF RBFOX2 VASP TMCO6 AK2 LAPTM4B IQUB MFSD1 TMPRSS3 RECQL HEY2 UNC50 POLR1E CANT1 EMG1 SET KRT20 RIMS3 ENTPD3 FBLN2 NELFCD CCDC33 ACADM RAD54L PDE11A PRG2 CTSE SMUG1 GTF2E2 CRISP2 NIPA1 C8orf33 C1QBP CBX1 TMEM248 SPMAP2 EBNA1BP2 UCHL1 RECQL5 IFNB1 CBX3 PAK5 CYP27B1 MARCO CDK16 NTAQ1 DNM1 POLR1H NEDD4 RPL12 SS18L1 CCDC14 LAMB1 THAP8 TENT2 TSPYL4 TBC1D17 MLF1 MYB HGH1 KCTD13 CREB1 BRME1 SPG21 RABAC1 PDE7A TRIR TNFRSF10B CLPB GGT1 YIPF2 C1orf94 SLC35A4 TFIP11 LMNB1 PDE6B ACAD10 WDR25 BCAR1 GNAI2 FASTK RPS23 TRIM41 LYN FAM107A SFTPB PPP5C KHDRBS1 G6PC2 POLR2K SEC16A ZNF136 ZNF607 TAB3 ETNK2 EIF2S2 NT5E H2BC11 GCA MPZL1 ALG3 PPA1 DNAJC27 PGAM1 MYEF2 CASP8 PTN SLC29A1 BAG1 STMN2 CLEC2D DHODH AKIRIN2 TRAF1 RBM41 AP2B1 KPNA2 ALDH18A1 BCL3 FMNL1 CDK5RAP2 MMP2 TUBB2B GFAP RITA1 CCDC57 CYBA NABP1 RXRG MIEF2 PEX11G PCDHA4 THAP10 SELENOP PLSCR4 ALPI PICK1 OGDH ATP6AP2 REG1B IL6 IDH3B BAIAP2 CALCOCO1 APOL3 PGLS FBLN5 DDI1 ZC3H10 FARSA SIMC1 BPGM BMI1 SYNGR2 TMUB2 FA2H RPLP0 USP6 TRIP6 PSMA3 H1-10 MAPK1IP1L ZNF426 SRSF2 TRPT1 POLR3B RAB1A REX1BD TMSB4X MAGEB18 TSSK3 ARL6IP6 PNLIPRP1 DDX18 COL7A1 ALDH7A1 PSMD2 TBPL1 SCN2A COL8A1 VEGFA CKS2 DLGAP5 GCH1 SIRT6 TENT5C C1orf50 CEP76 DTX2 GLRA2 DCTN4 SLIT2 ZNF263 RPS8 POLE4 LASP1 CD1D CFAP206 ACTN4 PGK2 RFX3 RBMX FBXO28 C1QC CHN1 TBC1D16 FN1 PHYH PSEN2 PDE4B DRAP1 HSD17B4 CDCA8 PPP1CA GPM6A NFATC2 ARPC3 PCGF1 CLYBL SGTA DHX58 PPP1R37 RPL23 RXRA PITX1 AOX1 BTN2A2 AIMP2 BCR GDF15 PBK ZFP64 CDK5R1 PDE3B PCBP2 BCAT2 ACSS1 DMRTB1 RAD54L2 WDFY3 HNRNPK SGTB ALDH3A1 TERF2 IQCN NMNAT1 BBC3 MRPL27 HNRNPD MLH1 C1orf216 XRCC4 FDFT1 CRIP1 DNPEP KARS1 PLPP2 MCM2 PDE1A PCBD1 CYP4F12 JPT1 SPEF1 CSTF2T POLR2D USE1 IL36RN POLE3 PSMA4 SRGN IGLON5 PSMA6 COP1 APIP MAGEA11 FAM174A ENOX2 CEP70 CD5L SLC30A3 CCND3 MINDY3 SPTBN1 TRIM26 ALPG KPNA1 XPOT HLA-DRA NEFL RPL18A ZNF408 BIRC2 MAGED1 CPS1 SYT17 RAD23A HK2 IFIH1 HRAS LCK ITGA2B ADCY9 EZH2 ZNF764 CAD PLA2G15 NUP155 NPR2 DPT QPRT EXOC5 NIPSNAP3A ADA FHIP1B POLH NME2 ATG12 CHD3 SETD5 RPL10 ATP5PF TMEM63A NDUFA7 TIE1 DHFR GUCY1A1 TOM1L1 DPP3 FSD1 DPYSL5 KXD1 TINAGL1 KHDRBS3 ZNF490 PBXIP1 MT1G AP1M2 GPS2 AEN GPSM3 RHPN1 SNF8 CTSC MCEE TP53I3 TM4SF1 SUCLG1 MSH2 CRK SYNCRIP DNAJB5 LGALS3BP DIS3L2 IP6K2 CHD1L STUB1 ADH1C TRADD TMEM109 POLR1B PCK1 PDE6A GOLM1 PTPN4 KLRG1 DVL3 COPS6 IVNS1ABP POLR2A FOS YIPF3 HSPA1B YJU2B ATP7B RPL26 ITM2B SLC66A1 MEA1 CCNDBP1 IFIT5 RBMY1F CLDN11 PYROXD1 RPL3 BBS2 POLM TIFA SUCLA2 IGFBP3 PTS FRMD6 KLK1 HEATR9 SERF2 IPO13 IGLL1 PRDX1 PADI3 NCF4 POLR2H NAGK USB1 EHMT2 COX17 DNAJB1 KIAA0408 RAB3IP PIH1D1 PRMT1 MAP7D1 PLK4 PDE8B ABI3 CPSF6 TP63 MRPS9 VPS28 KPNA3 TP53AIP1 EHHADH SPRY2 AHR MPP3 USP53 DNAJB6 MPC1 PDZK1 ENTPD6

Column: pcbi.1002531.s001.xls-HPV16-Intermediate_human_protein
Genes (104): LMO2 IRF3 PRPH TRIP13 CEBPB FOS RBL1 EP300 TEAD4 INO80B TFDP2 WDR5 DNAJA3 ZNF408 BAK1 TINAGL1 TAX1BP3 CDK2 TUBA3C COPA RCN2 YJU2 ZNF417 TBP RING1 FARS2 CDKN1A TP73 RUVBL2 L3MBTL2 CTTN E2F2 SERTAD1 BEND7 DDX17 JUNB GPS2 ZBTB25 PRKAA2 SQSTM1 UBE2I ATP5PO FUBP3 PYGM TFDP1 NFIL3 HNRNPC CLK2 RNF2 RAN JUND SCNM1 PKM STK38 JUN E2F1 SNW1 MAN2B1 BYSL HNRNPK SIVA1 FADD MAGI1 BRCA1 MYC TARDBP PPP2CA EIF3F VIM BRD4 PLCB3 HNRNPH1 NCOA1 TUBB2A ZC2HC1C PIN4 PSMC1 HSPA8 E2F4 EIF4A1 PHGDH DNAJA1 RPS25 FUS PRMT5 RPL9 IRF1 TP53 POLR1C SAP130 HNRNPM E2F6 CAD CBX4 ALPL MATR3 MAP7 PPP2R1A PFKL CEBPA HSPA5 FBLN1 HDAC1 MCM7

Column: pcbi.1002531.s001.xls-HPV16-Human_protein
Genes (1021): ALDH1A2 CHFR MTREX DDX17 CETP ERCC2 LRRC61 BHLHE40 CEL POLE2 WRN APLN FBLN1 RECQL4 KIAA0408 ACYP1 POU5F1 PSMF1 FTH1 DPCD IFNA1 CREB1 RING1 JUN ATF4 UGT2B28 MSH2 GOT2 AK5 NTAQ1 CDKN2C S100A8 UTP14A TENT2 ENPP2 KHDRBS2 PLCB4 CEBPB RPS3 CPS1 SGSM2 SLC27A6 POLG NXT1 BCAR1 MAD2L1BP POLR2A PRDX5 E2F2 THAP8 CCT2 NMI UGT1A5 SCN3B TPT1 MAD2L2 ZNF646 EP300 ADCY2 RFC2 INPPL1 POLR1H MANBA DDB2 INO80 DNA2 MEAK7 NUP37 PIK3CB LOXL4 HAX1 PTPMT1 DDX54 ICAM1 RAD54L2 PSME3 INPP5B CCDC106 ANKZF1 ARK2N NMRK2 EZH2 RBL2 KRT19 PIK3CD IQGAP1 COL7A1 PPP2R1A SERBP1 S100A9 NUDT12 INMT PLCH1 EIF3I LMO2 CCNE2 JUNB KAT7 DDX51 CNNM3 IL18BP ALDOB PLK3 PGAM1 PAH MT2A E2F5 ZNF417 KPNB1 DHX8 NMNAT1 QPRT DDX5 BLM IKZF3 PYGM PSME1 ARIH2 INPP5A PFKP BPGM MYBBP1A SERTAD1 OTC IL1B INO80B CASP8 CHD4 HNRNPC POLD1 CAD PCNA TRAF2 GABARAPL2 FASLG ALDOC PLCH2 SPMIP9 POMP CD58 POLR2D TOM1L1 TM4SF1 SORBS2 SEMA4G PGM3 PSMD11 DGKB CDKN1B U2AF2 MOB4 PIP5K1C XRCC4 RBM4B POLR3A HEXB KRTAP3-2 NCOA1 PLCZ1 TGFA GALT TRIP13 AMY1B DTNBP1 RGS2 ITPKB RPS25 MAFG CDK2 IFITM1 CRYBA2 POLR1C INPP5K PLEKHF2 E2F3 INPP5D TOPBP1 DGKA CLDN1 ARL4D PIP4K2B EXD3 NT5C1B IVNS1ABP DDX1 DDX47 DDAH2 UIMC1 CCAR2 PHGDH PTEN PIDD1 TINAGL1 STX5 ENO3 RUVBL1 SNRPN EHMT2 IKZF1 UBE3A POLQ PRKAA2 UGT1A10 TPD52L1 TMEM62 MMP2 INPP5J NFATC2 AOX1 RAD23A DGKQ ADCY3 ASCC3 PHF10 ADCY7 UGT2B11 WDR5 POLR1B PLPP1 GPRIN2 EIF3M FAM90A1 GOPC DTX2 ATP5PO ASCC2 ENO2 MAPK1IP1L IDO1 LIPF APC UGT1A9 BEGAIN WDR33 UGT1A4 ZNF24 KXD1 PGAM4 GADD45GIP1 CALCOCO2 ADAM15 KHDRBS3 NME1 IL10 SYNJ2 DDX11 UNC119 YBX1 RBX1 TSC2 ADCY8 HGS RHOXF2 PDLIM7 TSTD2 A4GALT PPIP5K2 TRIOBP AGL DPPA4 LIPG IL16 UGT1A1 PLCE1 AHCYL2 ENO1 POLM BCL2L1 SRPK1 NUDCD3 SEC24A MOCS2 CXCL8 LRIF1 SQSTM1 GTF2B PIKFYVE NSFL1C NT5M HMG20B HOXA10 PNLIPRP1 DVL3 SLC19A1 ALPI TP53BP1 SETDB1 EIF4A1 SEMA3B NT5C2 PIP5K1B DHX40 HNRNPH1 DDX4 STAMBPL1 FLNA CCT8 PCGF6 CYP3A4 PIN1 ALDH1A3 ADCY5 UBR5 TEAD4 PRKN AMY1A SIRT6 NADSYN1 TUBA3C RBBP8 SRGN DDX18 FADD HAL RCN2 PON1 SIGLEC5 PLCB3 POLB COPE MINPP1 MAN2A2 DGKG DHPS RCOR1 ZBTB25 MAN2B1 EEF1A1 TFDP1 DUSP1 MRPL53 DUSP11 NDRG1 ZBTB22 PHYHIP CTTN POLR3GL KRT20 PPARG KRT15 COP1 PPP2CA POLR3D GPSM1 RB1 OLA1 PTPN3 SORBS3 C1orf35 DNM1 GSTM4 APAF1 ALDH9A1 FXYD6 POLR1E PRDX2 FUBP1 CCDC85B ENTPD3 NFIL3 RBM41 RBM8A TSHB TP73 PLPP3 DDX56 TDRD9 DHFR SLC25A6 ERH TBL1Y CEBPA UGT1A7 MAT2A APIP GYS1 CZIB UGT2A1 TNFRSF10A ZNF581 ADA IRF1 CPNE3 FBF1 EPX PLCB1 GUK1 NUDT1 EPS8 HELB HDHD3 LNX1 ALPG NINL ADCY4 RPL9 HSPA5 ALDH1A1 RRM2B BRD4 TRIM37 POLR1D FAAP100 ALOX5AP MAGI1 ARL3 NUDT8 DAZAP2 GJA1 KPNA2 OLFM2 GADD45A PLSCR3 CEP126 UGP2 SFN NPDC1 SNRNP200 MAPRE2 GEM BBC3 L3MBTL2 S100A2 NT5E NT5C3A UGT1A8 IL5 SULT1E1 NOA1 ANXA3 GET4 POLR2C DGKD DGKZ CYP7B1 NSMF SH3YL1 ZHX1 PLCL1 DVL2 TOE1 GNRHR CHEK1 STAT1 PON3 ALDH3A1 NUDT18 ENTPD2 RAB4A MAP1LC3B INTS11 FUS SRP19 PXDNL DHX15 AHCYL1 TNFRSF10B PATZ1 DDX23 FAM107A SYN1 MYH7 TCEA2 TAF15 RNF2 ADAMTSL4 NR3C1 ALDH2 CCL18 DGKH CHGB TNFRSF10C DDX24 TK1 DPP3 PSMA1 PRMT5 PON2 NUDT5 HAAO HSPB1 PLCD3 IFNB1 RIPK2 PPP1R37 BRME1 ATF3 CRP BCL2 TRIM29 COX17 MAGEB18 NMNAT2 AHCY DDX52 PAPOLA TARDBP BAX PRDX6 PLSCR4 ADCY10 IPMK UBC PCDHA4 PCBP2 ODC1 RIF1 DHODH HEXA ALDOA ABLIM1 PLCG2 SMARCA2 CSF1 BAG6 TUBA1C NME4 PHC3 MBIP SERPINB9 BAK1 TLR3 HOXD13 BCR FOSL1 FBH1 CITED1 POLR2L ABCB1 TENT5C GSS APOB PLPP2 HADHA GYS2 PAPOLB LPO RIC8A AP1M1 SIPA1L2 MCM7 AK7 PADI3 CDK4 PLAU ZNF408 SOX6 HAP1 NIF3L1 REEP6 TAT EMD SUMO3 ALPL PIP4K2C ALDH1B1 OPRM1 TERT SMN2 MPPED2 PPCDC EFHC2 RAB1A PAFAH1B3 EIF4A2 POLR2G CHD3 UGT2B15 HARS2 UBE2I AKAP8L PARD6B PLCG1 PPP1R18 WBP11 RACK1 TUBGCP4 NPPA SATB1 TP53 PCK2 TRIM26 C7orf25 RBMX RRM1 GOT1 MAOB SMUG1 IGFBP3 MDFI IMPA1 DIS3L2 POLL HSPBP1 TRIM23 SMAD4 VIP NME6 PLCD1 IRF7 ANTKMT IFIT2 SIPA1L1 VIM POLR1A CHMP4B ATP1B1 LGALS14 DDX50 TRIM27 COQ7 SF1 DACH1 MAT2B SUMO2 ZBTB43 GCH1 POLE3 MAPK9 RYBP TFG ELOA ERCC3 RAN HLA-A DHX58 BEND7 GOT1L1 UGT1A3 ATRX POLR3B HDAC11 SF3B1 SCRIB SERPINB5 BRD1 AMY2A TBP CRMP1 PSMC1 FGF21 PIN4 PNPLA2 RAD51 QKI FABP4 SLC25A11 TTR BCL2A1 MAPRE3 CCL5 RBBP7 UGT1A6 POLD2 ENTR1 ALDH7A1 IMPA2 UBR4 PSMB9 EIF2S2 WDR62 CRCT1 XRCC1 PDLIM1 NUDT14 HABP4 TF HNRNPK UGT2B4 TNF REV3L GABARAPL1 ADCY6 AK2 CD82 MED31 ZBED1 DTD1 DHX30 MGAM TFCP2 GPS2 POLE4 BKGD CXCR4 ITGAX KYNU FAM131C OCRL RAB3IL1 ISG15 TP53AIP1 KLHL42 POLR2H MPHOSPH6 AANAT PAPOLG APOH RAD54L FNDC3B GATAD2B IL2 E2F4 CTPS2 ASMT AMY1C MTA2 BTBD2 MAP7 POLR2J CIITA PTTG1 POLH KPNA3 PIP5K1A IFIH1 WEE1 HDAC2 AMY2B NME7 TAX1BP3 SESN1 CCND2 NOD1 UGT2A3 EIF4B ERBB2 POLI SPDL1 MMP1 SAA2 PNLIP POLR3G LMO3 UGT2B7 KRAS ITPKC POLR2F CX3CL1 PFKL NUMA1 SERPINA5 PSAT1 MATR3 TPO GLYCTK F9 PLCB2 DNAJA3 TNFAIP6 CDC25A E2F6 POLR2I ZNF655 TENT4A TRIM22 YAE1 DDC TFDP2 GOLGA2 DGKE CLK3 COQ6 COPS6 PTN UGT2B10 CUL2 PRMT1 TBL1XR1 MEFV DMRTB1 ACYP2 TGM1 AKAP8 PTK2 POLA1 CBX4 LTF FZR1 FBP2 BYSL ENTPD8 DDX19A RBM7 PLCXD2 STAMBP ENPP3 PBLD PPP1CA PLAC8 SETX UGT2B17 DDX6 PGK2 CYC1 ACTL7A WWTR1 PPA1 CEP70 EP400 PNPLA3 ENTPD7 RRM2 PHC1 CCT5 TEX11 INPP5E ZNF451 PIK3CG ASB13 POLE RBMXL2 FOXM1 AK1 CAT LRRCC1 CYB5R2 POLRMT LIPC POLR3K POLR2E BRCA1 CCNA2 CEP72 SNW1 POLR2B LIPA THAP1 ENTPD1 RALYL TUBB2A CLK2 SELENBP1 FXR2 GBP2 CHD1L HSD17B8 ADCY1 SYNJ1 TADA3 PIK3CA PIAS2 GAA MDM2 CHPT1 DHX9 MAOA IPO5 RWDD2A DDX41 TNFRSF1A ATN1 CREBBP FDFT1 RABAC1 NMNAT3 KAT2B HNRNPM NCK2 CCNDBP1 ALDH3A2 NELFCD ATP13A2 SPTAN1 MAP3K7CL LYZL1 FANCC TNPO1 RBM42 ZC2HC1C MRPL44 CTPS1 PGAM2 EIF3F HDC NOC4L YJU2 CDC42 JUND CASP1 PGM2 APP ZGPAT SDCBP2 TP63 IVL RUVBL2 STAM2 HDAC1 MAT1A CDKN1A RIBC2 UBALD1 CD81 PRPH RAD54B RBL1 PGM1 TUBA4A MYC HNRNPF PSMD4 SIVA1 EGFR ALPP FANCM SLPI POLK TRIM28 LAMA4 KRTAP4-12 PHKB LASP1 SAP130 MCM6 DGKI PLPPR4 SIRAL2 SELE ADCY9 GRAP2 FBP1 CANT1 SPINK1 TMSB4X SCNM1 E2F1 PCK1 KCMF1 SYT16 MOV10L1 PRDX1 PBK KRT16 STK38 CATSPERT TSC22D4 GABPB1 NT5C TXNDC5 NUBP2 POLR2K PI4KA ISYNA1 LDOC1 GFAP IKBKG ENPP1 FOS EDN1 ITPA COPA SMARCA5 NXNL2 CCT4 PKLR RECQL ZBTB18 TRIP6 PLCD4 MEAF6 TSSK3 PKM FN1 FUBP3 TP53INP1 NT5C1A DLG1 DDX46 SRRT MRPS26 COMT AEN ZCCHC10 DKC1 FARS2 PARP11 PTS RBPMS NUDT2 EIF4E HARS1 NOLC1 GBE1 CNDP1 TNFRSF14 MTUS2 RECQL5 APOA2 IL6 POLR3H NAT1 DNAJA1 ZER1 NME2 KIF15 DPYSL5 TOP1 PUF60 MPO PGK1 STX1A WDR77 IRF3 CARD14 PNLIPRP2 CCND3 ARL11 LMO4 HSPA8 ITPKA IDO2 MGA TTLL5 PSMD2 TCHP DDX55 PFKM PIP4K2A DKK1 ASL
